Paper: PMC6742540
Gene lists read by software from the paper's tables and supplementary files (Rummagene). Names were converted to human gene symbols, whatever the organism studied; row order is not kept.

Column: NIHMS1528760-supplement-3.docx-0-Gene_name
Caption: and receptor tyrosine kinases that may play a role in adaptive resistance (Figure 4A, **Supplemental Table 2**)
Genes (47): ARID1A, ARID1B, ARID3A, ARID4B, ARID5A, ASF1A, ASF1B, ASH1L, ASH2L, ASXL1, BRD1, BRD2, BRD3, BRD4, BRD7, BRD8, BRD9, BRDT, CBX1, CBX2, CBX4, CBX5, CBX6, CBX7, CBX8, CD2BP2, CHAF1A, CHAF1B, EPC2, EZH1, EZH2, FBXO11, GATAD2A, GATAD2B, HDAC1, HDAC10, HDAC11, HDAC2, NCAPD2, NCAPD3, PLK1, PSMA3, SF3B1, SNAI1, SNAI2, TWIST1, ZEB1
